Paper: PMC7939107
Gene lists read by software from the paper's tables and supplementary files (Rummagene). Names were converted to human gene symbols, whatever the organism studied; row order is not kept.

Column: v1.xml-Table_1-Ensembl_gene_ID
Genes (7): PAX6 PAX4 PAX8 PAX5 PAX9 PAX1 PAX7
